Source: Rummagene, which extracts columns of genes from supplementary tables. Genes are given as human symbols even where the study used another organism, and not in the table's order.

Genes (35): PF4, S100A4, THBS1, GBP2, NRP1, DUSP3, CD81, CKAP4, SLAMF8, CD74, HLA-DRB5, IRF1, STAT1, IL18BP, CFB, CALHM6, CD63, HLA-DQB1, SPP1, HLA-DMB, ITGAV, IRF7, HLA-A, RNASE4, ZFAND5, ASS1, LIPA, ALDH2, HLA-DQA1, CD93, APLP2, ITGA6, CCL5, SYNGR1, EMP1
Column: jciinsight-10-183327-s219.xlsx-Fig_8B-Unnamed_8

Genes (29): ZBP1, PF4, HLA-DQA1, HLA-DQB1, S100A4, IRGM, IER2, CCR2, ISG15, CD63, CEBPD, SPP1, FABP5, CD74, FAM20C, S100A8, HLA-DRB5, PSMB9, GPX4, RTP4, STAT1, PLAC8, GBP2, ARG1, ARHGAP45, CD38, APOE, ZFP36L2, LCN2
Column: jciinsight-10-183327-s219.xlsx-S10D-Unnamed_11

Paper: PMC11949042
